Source: Rummagene, which extracts columns of genes from supplementary tables. Genes are given as human symbols even where the study used another organism, and not in the table's order.

Genes (167): ADCY1 AEBP1 AHI1 ALDH1A2 ALOX15B ANLN ARHGEF10 ARMC9 ASPM ATP8A2 BCAT1 BEX1 BRCA2 BRIP1 BUB1B CBX2 CCDC34 CCNA2 CCNB1 CD109 CDC20 CDC25A CDC42BPA CDC45 CDK1 CDK6 CDKN3 CELSR3 CENPE CENPF CENPI CENPU CEP55 CHRNA3 CHRNA5 CIP2A CKAP2L CLIC3 CLSPN COL27A1 COLEC11 COX6B2 CPXM1 CRACDL DAAM2 DEPDC1 DLGAP5 DPF1 DPYSL5 DTL DTX1 E2F7 E2F8 ENAH EPB41L1 ESCO2 ESPL1 FAT1 FOXM1 FOXRED2 GALNT9 GINS1 GPR162 GPX3 HJURP HMMR HSPA4L IER3 IGF2BP3 IGFBP2 ILDR2 KIAA1549 KIF11 KIF14 KIF15 KIF18B KIF20A KIF23 KIF26A KNL1 LAMP3 LAPTM4B LRRC34 MAP1LC3A MAP9 MAPT MCM10 MED12L MELK MFHAS1 MKI67 MKRN3 MSRB2 MTCL1 MTFR2 MTHFD1L MTHFD2 MYB MYH10 NCAPG NCAPG2 NCAPH NDFIP2 NDST3 NECAB2 NEK2 NOTCH3 NUCB2 NUF2 OLFM4 ONECUT2 ORC6 PAICS PCGF6 PEX5L PGF PLK1 PLK4 PLS1 PNMA2 PNPT1 POLQ PRAME PRC1 PSAT1 PXDN RADIL RASAL1 RCN3 RNASE6 RRM2 SCD SCN8A SGO2 SH2D5 SIX6 SKA3 SLC29A4 SLC8A2 SLCO4A1 SMO SPAG5 STOX2 STRBP TANC1 THY1 TICRR TIGD3 TOP2A TP53INP2 TPST1 TPX2 TRIP13 TRO TROAP TSPAN7 TSPYL5 TTC28 TTK TUB TYMS UBE2T UHRF1 VANGL1 VSIG4 XRCC2 ZWINT
Column: Table_3.DOCX-0-Gene_symbol
Caption: significance level (p ≤ 0.001) were identified, comprising 156 upregulated and 30 downregulated transcripts (**Supplementary Table S3**)  Click here for additional data file

Genes (26): ADCY1 ARHGEF10 ASPM BRCA2 BUB1B CD109 CDK1 CENPF CEP55 E2F7 GALNT9 IGFBP2 MKI67 MYB MYH10 OLFM4 PGF SCN8A SEPTIN3 SLCO4A1 TICRR TIGD3 TOP2A TPST1 UHRF1 VSIG4
Column: fonc-10-00804.nxml--Gene_symbol
Caption: most highly significantly (p ≤ 0.0001), of which 23 upregulated and 8 downregulated transcripts (**Table 3**)  The most highly significantly DEGs in obese BC as compared with non-obese BC patients, ordered depending on LogFCADCY1ASPME2F7GALNT9MYH10SEPT3CDK1AP001429.1IGFBP2BUB1BCENPFOLFM4TOP2ATICRRCEP55UHRF1SCN8ASLCO4A1CD109BRCA2MYBMKI67ARHGEF10TIGD3TPST1VSIG4RNY1IGLV1-47IGKV1D-16IGHV6-1PGF

Genes (7): ADCY1 BCAT1 GPX3 PAICS PSAT1 RRM2 TYMS
Column: Table_7.DOCX-0-Transcripts_enriched
Caption: dihydrouracil, and thymine metabolites, were significantly upregulated in obese compared to non-obese BC samples (**Supplementary Table S7**)  Click here for additional data file

Paper: PMC7248369
